Paper: PMC8455874
Source: Rummagene, which extracts columns of genes from supplementary tables. Genes are given as human symbols even where the study used another organism, and not in the table's order.

Column: fcell-09-733751.nxml--Unnamed_0
Caption: RNAs, rRNAs, piRNAs, snRNAs, and snoRNAs, also interact with ferroptosis in various cancer types (**Table 3**)  circRNAs modulate the induction of ferroptosis in cancerIL4RTTBK2clARsKIF4Acirc0097009RHOT1EPSTI1ABCB10
Genes (6): ABCB10, EPSTI1, IL4R, TTBK2, KIF4A, RHOT1
